Source: Rummagene, which extracts columns of genes from supplementary tables. Genes are given as human symbols even where the study used another organism, and not in the table's order.

Genes (43): ACTRT2, ADAMTSL4, AMH, ARAP2, ARTN, ASTN2, B4GALT2, CABP7, CALCA, CARF, CCDC24, CCDC30, CELF4, CFDP1, CHST6, DYRK3, FHL3, HEY2, ICA1L, INPP5B, IPO13, IQGAP3, IRAG1, JSRP1, LRP1, MANEAL, MAPKAPK2, MEF2D, MTF1, NAB2, NCOA7, PHACTR1, PPCS, PRDM16, SERPING1, SF3A3, STAT6, SYCP1, TRPM8, TSPAN2, TTC34, UFL1, WDR12
Column: 10194_2025_2217_MOESM1_ESM.xlsx-Supplementary_Table_2-Unnamed_5

Genes (43): ABHD16A, ACTRT2, AP3D1, ARTN, ASCC2, B4GALT2, BCAR1, CABP7, CALCA, CALCB, CCDC30, CELF4, CFDP1, CHST6, DOT1L, FHL3, HEY2, ICA1L, IQGAP3, IRAG1, LRP1, LY6G5C, LY6G6C, MANEAL, MEF2D, MPIG6B, NF2, NOC3L, ONECUT2, PHACTR1, PPCS, PRDM16, RNF213, SERPING1, SF3A3, STAT6, SYCP1, TRPM8, TSPAN2, TTC34, UBE2L6, UFL1, UTP11
Column: 10194_2025_2217_MOESM1_ESM.xlsx-Supplementary_Table_4-Unnamed_5

Genes (10): CACNA1A, CNRIP1, IQGAP3, LRP1, MAPT, MEF2D, RSPO2, STAT6, TRPM8, UFL1
Column: 10194_2025_2217_MOESM1_ESM.xlsx-Supplementary_Table_6-Unnamed_6

Genes (26): AMH, AP3D1, ARTN, ASCC2, ASTN2, B4GALT2, CALCA, CELF4, FHL3, HEY2, ICA1L, INPP5B, JSRP1, MANEAL, MAPKAPK2, MEF2D, MTF1, NCOA7, ONECUT2, PRDM16, RNF213, SERPING1, SF3A3, SYCP1, TRPM8, UBE2L6
Column: 10194_2025_2217_MOESM1_ESM.xlsx-Supplementary_Table_7-Unnamed_8

Genes (6): CNRIP1, LRP1, MAPT, MEF2D, RSPO2, TRPM8
Column: 10194_2025_2217_MOESM1_ESM.xlsx-Supplementary_Table_8-Unnamed_8

Genes (44): ABHD16A, ADAMTSL4, AMH, AP3D1, ARAP2, ARTN, ASCC2, ASTN2, B4GALT2, BCAR1, CABP7, CCDC24, CCDC30, CFDP1, CHST6, DOT1L, FHL3, ICA1L, INPP5B, IPO13, IQGAP3, JSRP1, LRP1, LY6G5C, MANEAL, MAPKAPK2, MTF1, NAB2, NCOA7, NF2, NOC3L, ONECUT2, PHACTR1, PPCS, PRDM16, RNF213, SERPING1, SF3A3, STAT6, TSPAN2, TTC34, UBE2L6, UTP11, WDR12
Column: 10194_2025_2217_MOESM1_ESM.xlsx-Supplementary_Table_9-Unnamed_1

Genes (7): CACNA1A, CNRIP1, IQGAP3, LRP1, MAPT, RSPO2, STAT6
Column: 10194_2025_2217_MOESM1_ESM.xlsx-Supplementary_Table_10-Unnamed_1

Genes (9): CFDP1, DOT1L, FHL3, HEY2, ICA1L, LY6G5C, RNF213, SERPING1, UTP11
Column: 10194_2025_2217_MOESM1_ESM.xlsx-Supplementary_Table_11-Unnamed_1

Genes (12): CCDC30, CFDP1, DOT1L, FHL3, ICA1L, INPP5B, IPO13, LY6G5C, NOC3L, SERPING1, STAT6, WDR12
Column: 10194_2025_2217_MOESM1_ESM.xlsx-Supplementary_Table_12-Unnamed_2

Genes (69): AK4, ASCC2, ASTN2, CABP7, CACNA1A, CALCA, CARF, CCDC30, CCDC71, CELF4, CFDP1, CRHR1, DENND2C, DOT1L, DYRK1A, FGF6, FHL5, FUT9, FXN, GNL3, HCN4, HEY2, HIP1R, ICA1L, INPP5B, IRAG1, KANSL1, KATNA1, LATS1, LRP1, LRP11, MAPT, MEF2D, MTMR3, NAB2, NBEAL1, NGF, NOC3L, NOL4L, NRAS, NUP43, OLFML1, ONECUT2, PAM16, PCMT1, PHACTR1, PLCE1, PLEKHJ1, POC5, PPCS, PRDM16, RNF213, SCN1A, SERPING1, SLC1A2, SLC24A3, STAT6, THOC5, TMEM170A, TMX2, TRPM8, UFL1, UQCR10, VPS37B, WDR12, ZDHHC5, ZEB2, ZMAT5, ZMYND12
Column: 10194_2025_2217_MOESM1_ESM.xlsx-Supplementary_Table_13-Unnamed_4

Genes (62): ABHD16A, ACTRT2, ADAMTSL4, AMH, AP3D1, ARAP2, ARTN, ASCC2, ASTN2, B4GALT2, BCAR1, CABP7, CACNA1A, CALCA, CALCB, CARF, CCDC24, CCDC30, CELF4, CFDP1, CHST6, CNRIP1, DOT1L, DYRK3, FHL3, HEY2, ICA1L, INPP5B, IPO13, IQGAP3, IRAG1, JSRP1, LRP1, LY6G5C, LY6G6C, MANEAL, MAPKAPK2, MAPT, MEF2D, MPIG6B, MTF1, NAB2, NCOA7, NF2, NOC3L, ONECUT2, PHACTR1, PPCS, PRDM16, RNF213, RSPO2, SERPING1, SF3A3, STAT6, SYCP1, TRPM8, TSPAN2, TTC34, UBE2L6, UFL1, UTP11, WDR12
Column: 10194_2025_2217_MOESM1_ESM.xlsx-Supplementary_Table_14-Supplementary_Table_14_The_list_of_prioritized_genes

Genes (16): AMH, ASTN2, B4GALT2, BCAR1, CACNA1A, CALCA, CELF4, DYRK3, LRP1, MAPKAPK2, MAPT, NCOA7, NF2, NOC3L, PRDM16, TRPM8
Column: 10194_2025_2217_MOESM1_ESM.xlsx-Supplementary_Table_17-Supplementary_Table_17_Results_of_drug-gene_interaction

Paper: PMC12664279
